Paper: PMC12215510
Gene lists read by software from the paper's tables and supplementary files (Rummagene). Names were converted to human gene symbols, whatever the organism studied; row order is not kept.

Column: 41598_2025_Article_7476.nxml-Table_2-Evaluation_parameters; 41598_2025_Article_7476.nxml-Table_3-Evaluation_parameters; 41598_2025_Article_7476.nxml-Table_4-Evaluation_parameters; 41598_2025_Article_7476.nxml-Table_6-Sample
Genes (8): ACKR2, C2, C4A, C6, DIO2, NDUFA2, PLEKHM1, UBA7
